Paper: PMC8261504 (part 67 of 183)
Source: Rummagene, which extracts columns of genes from supplementary tables. Genes are given as human symbols even where the study used another organism, and not in the table's order.

Column: ADVS-8-2101458-s013.xlsx-S_Table_8_3_GSE21032-Unnamed_194
Caption: Supporting Table 8.3  Click here for additional data file
Genes (433): ABAT, ABCB6, ACADM, ACSF2, ADCY6, AGPAT2, AGPS, AHNAK2, AKR1C2, ALDOC, ALOX5, ANKRD44, APOC3, APOL3, AREG, ARID5B, ARNT2, ARSH, ARVCF, ASS1, ATMIN, ATP5ME, AXL, AZIN1, BANF1, BAZ2A, BET1L, BGN, BLNK, BOLL, BRCA1, BRI3BP, BST2, BTG3, BTRC, BUB1, BUB1B, C21orf91, C3AR1, C8orf34, C9orf72, CACNA1C, CACNA2D3, CACTIN, CALU, CARHSP1, CASZ1, CAVIN2, CCDC124, CCDC90B, CCKAR, CCND2, CCR7, CD163, CD248, CD302, CD53, CD55, CD83, CDA, CDC42, CEBPB, CELF1, CFB, CFDP1, CFI, CIT, CMTM7, COL18A1, COL9A1, COX4I1, COX6B1, CPNE6, CRB3, CRIP1, CRP, CSN2, CST7, CTDSPL, CTNNAL1, CTSB, CUX1, CXCL8, CYLD, CYP2C18, CYP2S1, CYP2W1, CYRIB, DDX17, DDX18, DDX3X, DECR1, DENND2C, DGKZ, DHX29, DNAJC12, DNASE1L2, DNMT1, DPM3, DPYSL3, DTNA, DUSP2, DYSF, E2F5, E2F8, EFEMP1, EFR3A, EGFLAM, EHMT2, EIF1AX, EIF3C, ELF4, ELMOD1, ENSA, EPCAM, EPDR1, ERCC6, EVX1, EXO1, F2RL1, FABP5, FAIM2, FAM131B, FANCA, FBLN7, FGFR1, FHL1, FLVCR1, FOSL1, FOXM1, FPR1, FUT9, FZD4, GABBR2, GALNT7, GARNL3, GBP6, GDAP1, GFM1, GFRA1, GK2, GLIS3, GLS, GOLGA3, GRB2, GRM6, GSPT1, GTF2IRD2, GTF3C1, H1-2, HAS2, HBEGF, HBS1L, HCN1, HDAC3, HEG1, HID1, HIVEP2, HKDC1, HNRNPA2B1, HNRNPDL, HPN, HR, HSPA1L, HSPA4, IARS1, IER3, IFIT1, IGF2BP2, IGFBP6, IGFBP7, IKBKB, IL17C, IL1RAP, IRF9, ISG15, ITGA2B, ITGA3, ITGA4, ITGA7, JUN, KAT2B, KCNE3, KCNE5, KDM1A, KDM4B, KDR, KIAA1191, KIF23, KIF2A, KLK13, KPNA1, KPNA2, KRIT1, KRT2, LAIR1, LAMC1, LAPTM5, LDHA, LPCAT1, LPIN1, LRPAP1, LSM5, LUC7L2, LYRM9, MAPK10, MAX, MC4R, MCM10, MCM2, MCM5, MDC1, MED21, MEIS1, MFGE8, MKI67, MLEC, MLLT3, MLLT6, MMP2, MPLKIP, MPZL2, MREG, MRPL12, MRPL22, MRPS24, MSL2, MT2A, MTMR7, MYEF2, MYO1C, MYO5B, NAA38, NAPEPLD, NARF, NBL1, NCBP2, NCK2, NCLN, NCOA3, NCOA4, NDRG1, NDST2, NDUFB7, NET1, NEUROD1, NFE2L3, NHERF1, NIFK, NLRP3, NOC3L, NONO, NOP9, NPC1, NPTXR, NQO2, NR1D1, NR2E1, NREP, NSD3, NUP107, ODC1, OR10Q1, OR51B6, OSTF1, OTUD1, PALM, PANK1, PAPSS2, PARP6, PBX2, PDGFB, PDGFRA, PGCKA1, PHTF1, PIK3CG, PITX1, PKN1, PLAAT3, PLAAT4, PLEKHF2, PLPP2, PNMA1, PNPO, POLR1B, POMK, PON2, PPP2R5B, PPP3CA, PRDX2, PRLR, PROK1, PROM1, PSMB8, PSMD3, PSMD4, PSME1, PTBP2, PTP4A1, PTX3, PWP1, QRFP, RAB3IL1, RAB5IF, RALGPS2, RAP2C, RARRES2, RASL11B, RASL12, RBCK1, RBPJ, RC3H2, RCHY1, RELN, RFC3, RGS4, RGS9, RIOX2, RND1, RORB, RPL11, RPL36A, RPS15A, RPS16, RPS6KA6, RRP1B, RSPH4A, S100A12, S100A14, S1PR1, SARAF, SASH1, SCHIP1, SCIN, SCRG1, SEC14L1, SEC61A1, SELENOP, SERINC3, SERPINA10, SERPINB2, SFRP5, SFXN1, SH2D1A, SIAH2, SLC15A3, SLC19A1, SLC22A1, SLC25A2, SLC2A3, SLC30A1, SLC39A14, SLC43A3, SLC44A1, SLC6A15, SLC7A5, SLCO2A1, SLPI, SMIM14, SNRPC, SOCS1, SPATA2L, SPDL1, SPRR3, SPTBN1, SQLE, SRR, SRRM2, SSBP3, STAR, STAT6, STC1, SULF1, SUN2, TCF3, TCF7L2, TDG, TEX2, TEX38, TFPI, TIGAR, TIGD1, TMED7, TMED8, TMEFF2, TMEM106C, TMEM143, TMSB10, TMT1A, TNFAIP8, TNFRSF11A, TNFRSF18, TNFSF15, TNNI3, TP53INP1, TRIM15, TRIM2, TRIP10, TRPC3, TSC22D3, TSG101, TUFM, TXNDC16, UBA52, UBE2B, UBE2E3, UCK2, UGCG, UGT8, UNC119B, UQCR10, UQCRC1, UROC1, USP14, USP34, USP37, VCF2, VLDLR, VWF, WDFY1, WSCD1, XPO5, YBX1, YIF1A, ZBTB14, ZC3HAV1, ZFP1, ZFP36L1, ZFPL1, ZNF254, ZNF302, ZNF623, ZNF709

Column: ADVS-8-2101458-s013.xlsx-S_Table_8_3_GSE21032-Unnamed_195
Caption: Supporting Table 8.3  Click here for additional data file
Genes (429): AARS1, ABCA6, ABCF3, ACADM, ADAMTS1, AGBL5, AGGF1, AGMAT, AGPAT4, AGT, AKR1C1, ALG11, ANKRD55, ANXA5, AP1S2, APC2, APOE, APP, ARHGAP12, ARL6IP5, ARRB1, ARSA, ASAP2, ASNS, ATP1A1, ATP2C2, ATP9A, AURKB, B3GAT3, BBOX1, BCL11A, BCL7C, BDH1, BDNF, BIRC3, BIRC5, BMP10, BPTF, BST2, BTBD7, C3, CA2, CACNA2D2, CAMLG, CAPN9, CASP3, CAV1, CAVIN1, CBY1, CCKBR, CCL8, CCNA2, CCNC, CCPG1, CCRL2, CD47, CD70, CD9, CD99, CDC20, CDC25A, CDH26, CDKN2B, CELF2, CFLAR, CHD7, CLMN, CNN1, CNNM3, CORO1C, COX8A, CPZ, CS, CSF2RB, CTSW, CUL5, CXCL1, CXCL14, CXCL3, CYP2J2, CYTH1, DAGLA, DCDC2, DCUN1D4, DDIT4, DDX46, DDX6, DDX60, DEFB1, DESI2, DHFR, DICER1, DKK3, DORIP1, DPEP2, DPY19L4, DUSP6, DUSP8, EDN2, EGFL6, EHF, EIF2S3, EIF5A2, ELFN1, EP400, EREG, ERN1, EXOSC8, EZR, FAM161A, FAM216A, FAM32A, FCRLA, FGF21, FKBP11, FKBP2, FKBP9, FNDC5, FOXJ1, FOXO3, FUBP1, FYN, GABRA2, GALR2, GATA6, GGPS1, GLUL, GNAI1, GPR18, GPRC5C, GRAMD2B, GSPT1, GSTO1, H2AC11, H2AJ, H4C15, HAUS1, HIBCH, HINT1, HK2, HLA-DRB4, HMGB3, HMGN4, HOXC10, HSPA2, HSPA4, HSPA4L, HUWE1, HYOU1, ID1, IER5, IFI44, IFITM2, IFNA6, IGF1R, IL17D, IL2RG, ITFG2, ITGA3, ITGAL, ITPRIPL2, IVNS1ABP, JKAMP, KCTD9, KDELR2, KIT, KLRK1, KNG1, KNTC1, KRT16, KRT19, KRT7, KRT8, KRT80, L2HGDH, L3MBTL3, LAPTM4A, LBR, LDLRAD3, LIMA1, LLGL2, LMNB2, LRRFIP1, LTAP1, MAFF, MAGEA10, MAP4K5, MAP7, MBTD1, MCHR1, MCHR2, MCM5, MEF2A, MICALL1, MIS18BP1, MMP1, MNAT1, MOB1A, MOGAT1, MPDU1, MRPL1, MRPL23, MRPS11, MRPS24, MRTO4, MTF2, MTMR4, MYBBP1A, MYBL1, MYOD1, N4BP1, N4BP2L2, NAA15, NAAA, NBR1, NCEH1, NCK2, NDC80, NDUFA2, NDUFAF5, NDUFB5, NDUFS2, NEDD9, NEK2, NFIA, NIBAN2, NKX2-2, NOAZFP, NOP56, NPLOC4, NRARP, NUDT3, NUP54, OLIG3, OLR1, OR1N2, OR51M1, ORAI1, OSER1, OXLD1, P2RY11, P3H2, PAEP, PAFAH2, PARD6B, PARPBP, PCLAF, PCLO, PDE10A, PDYN, PEG3, PELI2, PHC3, PHF11, PHLDB1, PICK1, PIK3R1, PIM2, PKD1, PKP2, PLN, POFUT1, POLD1, POLR3GL, POSTN, POU2F1, PPP1R16B, PPP2R2C, PRDX4, PRKACA, PRKAG1, PRKCG, PRKX, PRTN3, PSMB9, PSMD5, PTGR1, PTH1R, PTPRB, PVALB, PWWP2B, RAB12, RAB29, RAB9A, RAMP1, RANGAP1, RAP2A, RASSF3, RBBP5, RBFOX1, RBM24, RCHY1, RCL1, RECQL4, REST, RHOF, RNF13, RNF207, RNF4, ROCK1, ROGDI, RORC, RPLP0, RPS16, RPS17, RPS27, RXFP2, S100A6, S100B, SAMD1, SAPCD2, SCAMP3, SEC14L1, SEC24D, SEL1L3, SELENOP, SELPLG, SERPINA11, SERPINC1, SETDB2, SFRP5, SGMS1, SHANK2, SKIL, SLC12A7, SLC16A1, SLC1A4, SLC22A3, SLC22A7, SLC25A51, SLC2A4, SLC36A1, SLC37A2, SLC4A8, SLC52A3, SLC5A5, SLFN13, SLIRP, SMOC2, SNRNP27, SNTB2, SNX7, SORL1, SPATA13, SPATA24, SPEM2, SPSB1, SPTA1, SQLE, SSBP1, SSRP1, SSX1, ST8SIA1, STARD13, STC1, STK38, STRN3, SYNE3, TBC1D4, TBL1X, TCF7L2, TDRD7, TEAD4, TECPR2, TES, TFCP2L1, TFDP2, TFPI, THBS2, TIAL1, TIMD4, TIMM17A, TIMM17B, TIMM8A, TLN2, TM7SF2, TMBIM4, TMCC3, TMEM43, TMEM45A, TMEM70, TNFSF13, TNPO3, TNRC6A, TOP2A, TOP2B, TOPBP1, TPM1, TPM2, TPP2, TRADD, TREH, TRIB1, TRIM22, TRIP13, TSHR, TSPOAP1, TUBB6, TYMS, UBE2D1, UBE3B, UGP2, USP1, VAV1, VCAM1, VEZF1, VPS35, VRK1, VWDE, WDR12, WDR46, WIPF1, WNK1, WSB2, XKR3, ZAP70, ZC3HC1, ZCCHC24, ZER1, ZFHX4, ZG16, ZNF10, ZNF175, ZNF367, ZNF423, ZNF589, ZNG1A, ZSWIM1, ZWINT

Column: ADVS-8-2101458-s013.xlsx-S_Table_8_3_GSE21032-Unnamed_196
Caption: Supporting Table 8.3  Click here for additional data file
Genes (424): AASDH, ABCF3, ACADS, ACIN1, ACRV1, ADAMTS6, ADIPOR2, ADRA2A, AFF1, AGR3, AIMP2, AK4, ALDH4A1, ALDH5A1, ANAPC5, ANKLE2, ANKRD28, ANKRD9, AP1M1, AP2A2, APBA3, APOA1, APOLD1, APPBP2, ARHGAP28, ASS1, ATIC, ATN1, ATP12A, ATP1A2, ATP1A3, ATP5MC1, AUTS2, AVPR1A, B4GALT5, B4GALT6, BAG2, BANF1, BARHL1, BCL9L, BCOR, BEX4, BLTP1, BOP1, BTBD3, BZW1, CALM3, CALU, CASP9, CASR, CCDC83, CCL17, CCNA2, CCR3, CCR9, CCSER2, CD3G, CD69, CD86, CDC40, CDC42, CDT1, CEACAM8, CEBPD, CEBPG, CEMIP2, CEP112, CEP85, CERS6, CFL2, CHD2, CKAP5, CLIP3, CMTM6, CNGA4, CNTFR, COL1A1, COL6A1, COL6A3, CPA6, CREM, CRIP2, CRISPLD2, CRYBG3, CSTF2T, CTSD, CUL4B, CYTH2, DAPK1, DBF4, DCAF7, DCHS1, DCUN1D1, DENND1A, DENND2A, DGKZ, DLX2, DNAJC3, DNMT3B, DPP10, DRC5, DSC2, DST, ELK3, ELOVL2, EN2, ENKUR, EPHB3, ESYT2, ETFRF1, EXO5, EXT1, F2RL3, FBRS, FBXO21, FDX1, FGF12, FMO2, FOXA1, FOXQ1, FPGT, FRG1, FRRS1, FSCN1, FSIP1, GALM, GALNT6, GAREM2, GBP2, GFPT2, GHRL, GINS3, GINS4, GJB2, GLRA3, GLRX3, GM2A, GNAS, GNB2, GPC1, GTF2IRD2, GTF3C6, H2AZ2, H3-3A, H3-4, HAUS5, HBA1, HBP1, HCAR3, HCFC1, HDAC4, HEY1, HIGD2A, HMOX1, HSD11B1, HSP90AA1, HSPA1A, HSPB8, HTR2A, HTR7, IFI16, IFI35, IGF2, IHH, IKBKB, IL17F, IL17RB, IL1RN, IL20, IL2RB, IL7R, ING3, IRAG2, IRGM, ISLR2, ITGA2B, ITGA5, ITGAV, ITGB4, ITPKB, JPT1, KIAA0513, KIF2C, KITLG, KLF2, KLF6, KLHL7, KPNB1, KRT85, LACTB2, LALBA, LHB, LHPP, LLGL2, LMNB2, LOXL1, LPAR1, LPAR5, LRMDA, LRRC37A, LSM10, LSM3, LSM4, LSR, LUZP1, LY6E, MACIR, MAFK, MAGEA10, MAP1LC3B, MAP4K4, MAPK1, MAPK13, MAPRE1, MATK, MATN2, MBD4, MBNL2, MED15, MEF2D, MERTK, METAP2, METTL6, MFAP3, MGAT2, MGAT5, MIDN, MIX23, MLF1, MMP12, MNX1, MOB4, MRI1, MRPL4, MSN, MTG1, MXI1, MYH9, NANOG, NAP1L1, NDC80, NDRG1, NDUFB10, NIPSNAP3A, NISCH, NKX6-1, NOLC1, NOP53, NPC2, NPEPPS, NRGN, NSDHL, NT5DC2, NUDT3, NUP107, OR1N1, OR51Q1, P4HB, PAK2, PAPOLA, PARP8, PCLAF, PCP4, PCSK6, PDHA1, PDIK1L, PDLIM1, PELI1, PEX14, PEX16, PGAP2, PHF10, PHYHIPL, PIK3R1, PLAU, PLEKHF2, PLGRKT, PLIN2, PLXNB2, POLE2, POLE3, POLR2A, PPAT, PRC1, PRDX2, PRIM1, PRKACB, PRKAR1A, PRKAR2B, PRKCQ, PRRG4, PSAP, PSMB7, PSMC1, PSMF1, PSORS1C2, PTP4A3, PTPRN2, PUM2, PVALB, RAB10, RAB23, RAB3D, RAB3IL1, RABGAP1, RABGGTB, RAI14, RARRES2, RASA1, RBM48, RCBTB2, RCL1, RIN2, RNF19B, ROBO1, RPL41, RPLP1, RPS18, RPS27A, RPS6KA4, RRAS, RRM2, RSL1D1, RUBCNL, RUNX1, RUNX2, SAA1, SCARB1, SCGB1D4, SCP2, SEC24B, SEPHS2, SERPINA12, SERPINA5, SERPINE2, SFN, SFPQ, SFXN3, SIK3, SINHCAF, SLC16A9, SLC1A3, SLC22A2, SLC25A46, SLC2A5, SLC30A1, SLC45A4, SLIT1, SLIT3, SMARCC2, SMC5, SMOC2, SNAI1, SOCS3, SOS1, SOS2, SPAG9, SPAM1, SPARCL1, SPATA7, SPIB, SPOCK1, SPON2, SPP1, SPP2, SSBP4, STAT2, STEAP3, STIP1, STRBP, STX3, SUCLG2, SUMO4, SYBU, SYPL1, TACC3, TACR3, TBC1D10B, TCN2, TCOF1, TERF2, TFG, TFRC, TJP3, TLCD4, TLR3, TMSB4X, TNFAIP3, TNFRSF10D, TOM1, TP53, TPD52L2, TRA2A, TRIM14, TRIM22, TRPM6, TRPV4, TULP4, UBE2D2, UCHL1, UFSP2, UQCRC1, VAPB, VAV3, VKORC1, VPS41, VPS53, VRK2, VTN, WDR76, WEE1, WSB1, XKR5, XPO1, YWHAB, YWHAZ, ZBTB14, ZBTB18, ZDHHC20, ZNF32, ZNF385B, ZNF589, ZNF692, ZSWIM6

Column: ADVS-8-2101458-s013.xlsx-S_Table_8_3_GSE21032-Unnamed_197
Caption: Supporting Table 8.3  Click here for additional data file
Genes (427): AARSD1, ACADM, ACADS, ACADSB, ACKR3, ACSL1, ADAM10, ADAM19, ADAMTS5, ADCY6, ADD3, AGMAT, AHI1, AKAP9, AKR1C3, ALDH3B2, ANXA3, ANXA4, AP4M1, ARG2, ARL4A, ARPP19, ATG16L2, ATIC, ATP13A3, ATP1A3, ATP2C1, ATP5MC3, ATP8B1, AXIN1, B4GALT4, BAG5, BBX, BCAM, BCL2L1, BCL7A, BIRC3, BIRC5, BMPR2, BOD1, BRD4, BTN3A3, BTRC, C1orf54, CA11, CALB2, CALM1, CALM3, CAMKV, CAPN1, CAST, CBFB, CBL, CCDC15, CCDC6, CCNA2, CCNI, CD302, CD3G, CD44, CDH2, CDK4, CDKN3, CDO1, CENPK, CFAP206, CFB, CFHR1, CHN1, CHN2, CHRNA5, CHST1, CIRSR, CLK4, CLTB, CMBL, CMPK1, CNOT6, COA1, COL1A2, COL27A1, COL8A2, COPZ2, COX7A2, CPN1, CR1L, CREB5, CREBBP, CSF2, CSNK1D, CST7, CTNND2, CTSL, CXCL8, CYFIP2, DAD1, DEDD, DEGS1, DEK, DEPDC1B, DKK3, DLC1, DLGAP2, DNAH5, DNAJA2, DNAJB9, DRG2, DSC1, DUSP1, DUSP2, DYNC1LI1, E2F6, ECPAS, EFCAB11, EGFL7, EIF4EBP1, ELAVL1, ELK3, EMP3, ENDOD1, ENSA, ERICH3, EVC2, FANCA, FBXO32, FERMT1, FGD6, FGFR2, FIGNL1, FKBP5, FLOT2, FNBP1L, FRAT2, FZD1, FZD7, GADD45G, GAS2L3, GAST, GATA4, GCFC2, GEMIN2, GEN1, GFPT2, GH2, GINS1, GLDC, GLI4, GMPR, GNAI1, GNB1, GNG12, GNS, GON7, GOT2, GP5, GP6, GPAA1, GPC4, GPD1, GPT2, GRB10, GYPC, H2AC8, H2BC11, H2BC12, HACE1, HCCS, HCST, HDAC5, HES1, HIF1A, HLA-DQA2, HLX, HNRNPF, HOXA7, HSPD1, HSPE1, HTR1A, HTRA1, IER3, IFIH1, IFITM2, IGIP, IL18, IL6, IMPDH1, INAVA, INHBA, INPPL1, IQGAP2, ITGA3, ITGAL, ITGB1, IVD, JUP, KCTD18, KDSR, KIR2DL5A, KISS1R, KIT, KLHL13, KLKB1, KLRF1, KRT10, LAD1, LAMA4, LARGE1, LAT, LBX1, LCP2, LDB1, LEMD3, LETM1, LGALS3BP, LGALS8, LMO7, LPAR2, LPAR6, LRP8, LRRC8C, LSM4, LUC7L2, LYN, MAD2L2, MALL, MARVELD3, MBNL1, MCTP2, ME1, ME3, MED10, MED28, METRN, MINDY3, MOBP, MPZL1, MRPS10, MTCL1, MYL11, MYO10, MYO6, MYOM2, NAA15, NAAA, NCLN, NCOA1, NDUFAF3, NECAP2, NECTIN2, NEFL, NEK7, NES, NFIB, NFKB1, NIF3L1, NLRC5, NLRP2, NODAL, NPC1, NQO1, NR1H3, NREP, NSMCE4A, NUCB1, NUCKS1, NUMB, NUP37, OCEL1, OGA, OR51I1, OR8J1, OSR2, PAK1, PBX3, PCBP2, PCDHA1, PCGF6, PDLIM3, PENK, PFKP, PHYH, PIGA, PIK3CB, PIK3R1, PINK1, PJA2, PLK2, PLP2, PLTP, PLXNC1, POP7, PPA1, PPIB, PPL, PPP1R16B, PPP1R3C, PRAMEF2, PRIM2, PSCA, PSMD7, PTAFR, PTBP3, PTPN12, PTPN22, PTRH2, RAB11FIP1, RAB1A, RBM25, RBMS1, RFC2, RFC3, RILPL1, RIMS4, RNF112, RNF138, RPLP2, RPS19, RPS21, RPS25, RTL6, RUNX1T1, RXRA, S1PR3, SCAMP2, SCN1B, SEC24A, SEC31B, SEMA3C, SEMG2, SERP1, SERPINA2, SERPINB9, SERPINE1, SETD1A, SEZ6L2, SF3A2, SH3GLB2, SIGLEC15, SLC15A2, SLC16A6, SLC1A3, SLC22A4, SLC25A40, SLC2A8, SLC35D1, SLC35H1, SLC5A1, SLC7A1, SLIT3, SLITRK1, SMAD7, SMO, SMURF2, SMYD3, SNTB1, SNX17, SOCS2, SPAG9, SPHK1, SPINT1, SPRED2, SPSB1, SRP68, SRRM2, SSRP1, STIP1, STX4, SYDE2, SYPL1, SYT12, SYTL5, TAP1, TARP, TBC1D4, TBCB, TCF20, TCF3, TCF7L1, TCTN1, TFDP2, THOC6, TINAGL1, TLR3, TLR4, TM4SF19, TMEM151A, TMEM200A, TMEM268, TMPRSS4, TNFRSF12A, TNFRSF21, TOP2A, TOP3B, TPX2, TRIM10, TRIM25, TRIM47, TRIOBP, TRIP6, TTC39B, TUBA1B, TXNDC16, TXNIP, UBE2D3, UBOX5, UPF1, UQCRB, URGCP, USP14, USP25, VAPA, VWDE, WSB2, XKR8, XRCC2, YWHAE, ZBTB48, ZC3H13, ZGPAT, ZMIZ1, ZMYND8, ZNF197, ZNF428, ZNF573, ZNF587, ZNF703, ZNF76

Column: ADVS-8-2101458-s013.xlsx-S_Table_8_3_GSE21032-Unnamed_198
Caption: Supporting Table 8.3  Click here for additional data file
Genes (421): ABCC6, ABCG1, ABHD16B, ACADVL, ADCY8, ADD3, ADGRB2, ADK, AEBP1, AGPS, ALDH1A1, ALOX5AP, AMPD3, ANXA3, AP3B2, ARL6IP5, ASPHD2, ATOH7, ATP12A, ATP2A3, ATP6V1D, B4GALNT4, BAZ2B, BCL7A, BPIFA1, BTBD6, C1RL, C2orf42, C2orf68, C8orf33, CACNA1C, CADM1, CALHM2, CALM2, CAMK1G, CARD10, CASS4, CAT, CBX1, CCDC18, CCNA1, CCNB1, CCNE1, CCNH, CCT3, CD52, CD53, CD63, CD69, CD8B, CDC20, CDC6, CDKL1, CDKN1C, CENPK, CEP78, CFLAR, CHD1, CHEK1, CISD1, CLDN4, CNN1, COL4A6, COMTD1, COPS5, CP, CPSF4, CTCF, CTHRC1, CTLA4, CTNND1, CXCL10, CXCR1, CXXC5, CYBB, CYP2D6, CYP51A1, DALRD3, DCAF7, DDIT4, DDX10, DDX11, DICER1, DKC1, DLGAP5, DNAJA1, DNTTIP1, DPCD, DPEP2, DTX3L, DYNLL2, EDA, EIF3H, EIF3K, EIF4EBP3, ELMO1, ENKUR, EPS8, ERBB2, ETFB, EXOC6B, FAIM, FAM217B, FANCI, FAS, FBLL1, FBXO25, FBXO5, FCGRT, FCMR, FMO5, FN1, FOXE3, FOXN3, FREM2, FUOM, G0S2, GABBR2, GAD1, GAS7, GEMIN6, GFPT1, GMCL1, GMIP, GMPR, GPD1, GPR55, GPR65, GPRC5C, GRIA3, GRWD1, GTPBP2, H2BC21, HADHA, HAGH, HERC5, HERPUD1, HINT3, HIPK2, HMMR, HNRNPA1, HPGD, HSD17B12, HSPA13, HSPB3, HUWE1, IAPP, IFFO2, IFI27, IFNA7, IFNAR2, IGFBP3, IL19, IMPA2, ITGAM, ITGB2, ITGB4, ITPR2, JAM2, JUN, KCNQ1, KCNQ5, KIF4A, KIR2DL2, KLF8, KLHL21, KLRC4, KMO, KRT13, KRT18, KRT23, KRT7, KY, LAMP1, LGALS2, LPAR4, LPCAT4, LRCH3, LRRFIP2, LSS, LTBP2, LTBP3, LY6D, LY6E, LYPD3, MAF, MAMDC2, MAP4K2, MAPK12, MAPKAPK3, MARCKS, MAST4, MDH1, MED13, MED14, MEN1, MEST, METTL9, MGLL, MID1, MITF, MLEC, MMEL1, MMP2, MPHOSPH9, MRAP2, MRGPRG, MRI1, MRPS16, MRPS2, MTA1, MTX1, MTX2, MX1, MYC, MYO10, MYO1F, N4BP2L2, NABP1, NCAM2, NCAPH2, NCF4, NDUFA9, NEMF, NFE2L1, NFIL3, NFKBIZ, NHP2, NIN, NIP7, NLRP6, NMNAT3, NOLC1, NPM3, NRAS, NTN4, NUP85, NUP88, NXPH2, OR51I2, OR51V1, P3H1, PABPC4, PATZ1, PCDHGA11, PCLAF, PDCD5, PDE3B, PDXDC1, PEBP1, PF4, PGF, PGK1, PHKA1, PHYHIP, PIAS3, PIGF, PIK3R2, PILRA, PIN1, PINX1, PKM, PKMYT1, PLA2G6, PLAC1, PLEKHF2, PLIN3, PLK1, PLTP, PLXNA2, PMPCA, POU2AF1, PPP2R3A, PRELP, PRIM1, PRKACG, PRKD1, PRSS22, PRSS23, PRTN3, PSMD12, PSMD6, PSMD8, PTBP3, PTGDS, PTGES3, PTPN1, PVALB, PXK, PYROXD2, QSOX1, RAB2A, RAB4B, RABGAP1, RABGAP1L, RALY, RARA, RB1CC1, RBM47, RCOR1, RECQL, RECQL4, REEP1, RGS4, RIPOR3, RNASE2, RNASEH2B, RNF11, RNF166, RNF44, RNF5, RNMT, RPS2, RPS20, RPS6KA3, RSRC1, RXFP2, RXRB, S100A11, S100A6, SAA4, SAT1, SCD, SEMA3B, SEPHS1, SERBP1, SERPINA3, SF1, SFXN2, SHANK2, SHBG, SHH, SIGLEC5, SKP1, SLC16A10, SLC17A5, SLC22A5, SLC25A24, SLC2A3, SLC2A5, SLC39A8, SLC6A1, SLC6A12, SLCO4A1, SLIT1, SLITRK6, SMAD6, SMC2, SOCS3, SORL1, SOS1, SOX17, SPIB, SPIN4, SPTY2D1, SQSTM1, SRM, SRSF9, SSRP1, STAG1, STEAP1, STK17B, STON1, STYXL1, SULT2B1, SYN3, SYT1, TAF6, TAF9, TAGLN3, TARS1, TASOR2, TCEAL3, TCF7, TCF7L2, TCIM, TESPA1, TFDP1, THBS3, THPO, THRSP, TJP1, TLR2, TM2D1, TMEM154, TMEM183A, TNFAIP8, TNFRSF9, TOMM34, TOP3A, TOP3B, TPTE2, TRAP1, TRIM37, TTK, TUBA1C, TUBA8, TUBGCP4, UBA3, UBE2E1, UFL1, URGCP, VARS1, VEGFC, VPS37C, WBP4, WFDC3, WNK4, WTAP, XPC, XPO1, YARS1, YBX3, ZBTB48, ZDHHC11, ZDHHC23, ZMIZ1, ZNF185, ZNF302, ZNF556, ZWINT

Column: ADVS-8-2101458-s013.xlsx-S_Table_8_3_GSE21032-Unnamed_199
Caption: Supporting Table 8.3  Click here for additional data file
Genes (421): ACADM, ACAT2, ACTN1, ACTR2, ACVR1B, ACYP1, ADGRE2, ADRB3, AIPL1, AKAP8L, AKR1A1, ALDH4A1, APBB2, ARAP2, ARF1, ARHGAP6, ARHGAP9, ARID5B, ARL4D, ASB12, ASB8, ATP1A4, ATP5PD, ATP6AP2, ATP6V1F, B2M, B3GALNT1, B4GALT4, BBS2, BBS7, BCAS4, BCS1L, BIN1, BLTP1, BOK, CAD, CALM3, CAMSAP3, CAP1, CATSPERB, CCDC34, CCK, CCL5, CCNK, CCNT1, CCR4, CD40LG, CDC50A, CDC6, CDC7, CDH10, CDKL2, CDKN1C, CDO1, CEACAM8, CENPM, CFL2, CFLAR, CHAC2, CHCHD1, CHMP1B, CHRM5, CITED1, CITED2, CKS1B, CLDN18, CLEC11A, CLEC5A, CLK1, CLMB, CMTM1, CMTR2, CNP, COBL, CORO1C, CP, CREB3L2, CRIM1, CRK, CST7, CTDSP1, CTSC, CTSE, CTSH, CTSS, CX3CL1, CXCR2, CYTH1, DBP, DCLRE1B, DDI2, DDIT4, DDX18, DENND4C, DENND5A, DENND6A, DGCR2, DLGAP4, DNAH7, DNAJB9, DNAJC3, DONSON, DPP3, DST, DTYMK, E2F6, EDN1, EDNRA, ELAC2, ELOVL6, EMILIN1, ENAH, EP400, EPHA5, ERCC2, ERCC4, EREG, ESYT2, ETFB, ETHE1, FCN1, FEZ2, FGF16, FLNB, FOXO1, FOXP4, FXYD6, GABRA4, GADD45A, GALNTL6, GATM, GBP2, GCNT2, GEMIN6, GJA1, GJB2, GLDC, GLIPR2, GLS, GMNN, GNAI1, GNAS, GNL2, GPC4, GPNMB, GPRC5B, GSK3B, GSTA4, GSTM1, H1-10, H2AC16, H2AC6, H2AX, H3-3B, HEMK2, HIP1R, HIPK3, HK1, HLA-DQB1, HM13, HMGA2, HNRNPK, HOMER1, HOXD13, HPRT1, HS3ST1, HSD11B2, HSPA4, HSPA6, HSPH1, HYPK, IER3, IGF1, IKBKB, IL13RA1, IL1A, INF2, IPO4, ITCH, ITGA7, ITGAV, ITGB5, ITGB7, ITIH3, JHY, KCNJ15, KCNJ2, KCNK13, KGD4, LAMA5, LCP2, LDLR, LIG3, LIMK2, LLGL1, LMAN1, LPAR6, LPCAT1, M6PR, MAD2L2, MAFB, MAG, MAGEA3, MALT1, MAPK8, MAPKAP1, MAT2A, MATCAP2, MATK, MCM4, MELK, MGP, MINDY1, MIS18BP1, MKNK2, MOXD1, MROH7, MRPS14, MRPS33, MT1A, MT2A, MT4, MTF2, MTRR, MYD88, NABP1, NCOA7, NCR3LG1, NEUROD4, NFE2L2, NFKBID, NIPSNAP2, NKX2-3, NOD2, NPTX2, NRCAM, NREP, NT5E, NUAK1, NUP210, NUP214, NUTF2, OR1S2, OR52D1, OXA1L, PAXIP1, PCDHB1, PCSK5, PCYT1B, PDE2A, PDE8A, PDGFRB, PDLIM3, PDS5B, PER3, PFKL, PHF20, PIK3AP1, PIK3C2A, PIK3R3, PITPNC1, PLAC1, PLAUR, PLD3, PLEKHB1, PLIN2, PLK3, PLPP2, PLSCR1, PNPLA2, POLD3, POLDIP3, POLE2, POLQ, PON3, PPP1R3B, PRAMEF8, PRB1, PRICKLE1, PRKACA, PRMT6, PRODH, PRSS23, PRTG, PSMD9, PSME3, PSMG1, PTCD2, PTPA, PTPN2, PTPRO, PTS, PYGM, RAB34, RAD51, RAP1GAP, RAPGEF3, RBM4, RBM6, RBMY1A1, RFC5, RGS12, RHOT2, RNMT, RPL36, RPP30, RPRD2, RPS21, RPS3, RRAGC, RUNDC3B, RXRG, S100A11, S100A9, S1PR2, S1PR5, SAMD12, SARM1, SARNP, SAT1, SCAMP1, SCD, SDC4, SEC61G, SEC62, SEMA4B, SERINC5, SERPINA4, SERPINE1, SERTAD2, SETD1B, SFPQ, SFXN1, SGPL1, SH3BGRL2, SH3BP1, SLAMF6, SLC16A6, SLC25A14, SLC2A11, SLC30A1, SLC39A6, SLC43A1, SLC9A1, SLCO5A1, SLU7, SMC5, SNN, SOD2, SOS2, SOWAHA, SOX4, SOX7, SPAG5, SPDEF, SPX, SRGN, SRPK1, SRSF10, SRSF6, ST3GAL4, ST8SIA6, STAG2, STC2, STOM, STX2, SUCLG2, SULT2B1, SUMO3, SVEP1, SYCP2L, SYNE3, SYNGR3, SYT5, TACC1, TACSTD2, TANGO2, TBC1D13, TEAD4, TENT4A, TERT, TFF3, TFPT, TGDS, TGFBR2, TGM1, TIMP2, TMED2, TMEFF1, TMEM100, TMEM123, TMEM160, TMEM171, TMEM212, TMPRSS15, TMT1A, TNFRSF21, TP73, TRAF1, TRIL, TRIM72, TSSC4, UBE2E2, UBE2L6, UBE2M, UBE2O, UBE2V1, UGP2, URI1, VASH1, VEZT, VPS26B, YWHAE, ZBTB14, ZBTB44, ZCCHC10, ZDHHC8, ZMYM5, ZNF253, ZNF76, ZNRD2

Column: ADVS-8-2101458-s013.xlsx-S_Table_8_3_GSE21032-Unnamed_200
Caption: Supporting Table 8.3  Click here for additional data file
Genes (421): AAAS, ABHD4, ABHD6, ACTN4, ADGRG4, ADGRL2, AGPAT1, AKAP13, ALDH3B1, ALDH5A1, ALDH9A1, ANXA9, ARFGEF2, ARL4C, ASCL1, ASIC5, ASPN, ATAD2B, ATF2, ATP1B1, ATP5ME, ATP6V0A1, ATP6V0C, AUTS2, BAK1, BBS9, BCL2L10, BCO2, BNIP3, BUD23, C11orf58, CA14, CALM1, CALU, CARS1, CBLN1, CBS, CCDC186, CCDC198, CCDC86, CCNT2, CD1C, CDC20, CDC25B, CDC25C, CDC42SE2, CDCA7, CDH13, CDK20, CDKN1A, CEP72, CFAP91, CHIC2, CKLF, CLDN9, CLTB, CLXN, CNPPD1, COLGALT1, COX11, CPEB3, CRHR2, CRYAB, CSTB, CTH, CXCL10, CYB561, CYB5A, CYBC1, CYP11B2, CYP1A2, CYP1B1, CYP24A1, CYTL1, DDX11, DDX46, DEPTOR, DERA, DGKE, DHCR7, DHRS3, DLGAP5, DNASE1L3, DNM1L, DPM2, DPYSL4, DRAP1, DSG3, DTNB, EFNA1, EHD1, EIF4E, ELF4, EMG1, ENO3, ENPP3, EPB41L4B, ETS1, F2, F2RL2, FAM135A, FANCF, FBXO11, FDPS, FDXR, FERMT2, FGF23, FIGN, FJX1, FKBP9, FLNB, FOS, FPGS, FRMD4A, FUBP1, GADD45A, GATA3, GDF10, GDI2, GET1, GFUS, GGA2, GGTLC1, GIMAP4, GINS2, GMPS, GNA11, GNAL, GNG8, GNL2, GPHN, GRB7, GSN, GSTA1, GSTM4, GTF2H2, HBA2, HBG1, HBP1, HELQ, HLA-DQA1, HMBS, HNRNPA1, HNRNPF, HNRNPUL1, HOMER3, HOOK1, HOXA5, HPN, HPS1, HTR1D, IFIH1, IFIT2, IFNA8, IFT57, IL10RA, IL1B, IL2RA, IL36RN, ING4, IRX3, ISG20, ITGA4, ITGA6, ITGAX, ITGB2, ITGB4, ITGB7, JUN, KBTBD6, KCNJ1, KIF11, KIF15, KLHL22, KRIT1, KRT18, LAMC1, LAMP3, LAPTM5, LGALS12, LIPH, LKAAEAR1, LPAR1, LPXN, LRRC28, LRRC59, LRSAM1, MACC1, MAGED2, MARF1, MBD1, MBNL1, MELK, MEN1, MESP1, MFHAS1, MFSD2A, MGAT5, MICB, MICU1, MKI67, MKKS, MMP2, MMP7, MORC4, MR1, MRPL2, MRPL33, MRPL39, MRPS33, MSX2, MTFR2, MTX1, MVK, MX1, MYO1D, NADK, NCKAP1, NCR1, NELL1, NFAT5, NFATC2IP, NFU1, NFX1, NOL4L, NOMO3, NOS1AP, NPR3, NQO2, NR1D1, NR3C1, NR4A2, NRIP1, NRTN, NSG2, NUCKS1, NUP205, NUP50, OGFRL1, OR1S1, OR52H1, OXCT1, P3H2, PAK2, PANX2, PAPPA, PATL1, PATZ1, PBX2, PCDHGA4, PCDHGC3, PCMTD1, PDCD4, PDE6A, PDGFB, PGLS, PGM2L1, PGS1, PHYH, PIGC, PIK3R1, PIK3R2, PITPNC1, PLEKHH1, PLG, PMCH, PNMT, PNPT1, POGLUT1, POP7, POT1, PPP1R13L, PPP1R14A, PPP1R14B, PPP2R3C, PRMT1, PSG4, PSIP1, PSMA3, PSMC5, PSMD10, PSMD11, PSME3, PSTPIP2, PTGFRN, PTPN6, PTPRE, PYGB, QPRT, RAB14, RAB44, RAB4A, RAB5C, RACGAP1, RAPGEF5, RASGRP3, RASSF1, RBPMS2, RDX, REEP4, RETREG1, RFTN1, RHBG, RMI2, RNASE6, RNF6, RNGTT, RPL28, RPS23, RPS3A, RUNX1T1, RUNX2, RWDD1, S100A1, S100A10, S1PR1, SCOC, SEC24D, SEPHS1, SERPINA5, SFRP2, SGPL1, SH2B2, SH3BP1, SH3GL1, SHPK, SIRPA, SKA2, SLA, SLC12A1, SLC12A2, SLC15A2, SLC16A2, SLC16A3, SLC19A2, SLC25A1, SLC27A1, SLC33A1, SMC6, SMIM24, SMO, SMURF2, SNU13, SOCS5, SPRR1A, SPTA1, SQSTM1, SSR1, ST3GAL5, ST7, STARD7, STAT1, TAF5, TAOK1, TARBP1, TBC1D5, TBCD, TCHHL1, TCL1A, TCP1, TESC, TESK1, TFB1M, TGIF1, THAP11, TINCR, TJP3, TLE3, TMEM144, TMEM14C, TMEM204, TMEM236, TMEM37, TMEM45B, TMEM50B, TMPRSS2, TOP2B, TP53, TPD52, TPR, TPX2, TRAPPC12, TRIB1, TRIM22, TRIM47, TSLIG3A, TSR3, TTC7A, TUBA4A, TUBB6, TXNRD1, UBAP2, UBAP2L, UBC, UBE2C, UBE2G1, UBE3B, UBE4A, UGDH, UPP1, USP1, UTP20, VANGL1, VCAM1, VDR, VIM, WFS1, XRCC4, ZBED3, ZDHHC13, ZFP69B, ZFYVE16, ZNF117, ZNF132, ZNF160, ZNF165, ZNF286A, ZNF449, ZNF614, ZNF689, ZZZ3

Column: ADVS-8-2101458-s013.xlsx-S_Table_8_3_GSE21032-Unnamed_201
Caption: Supporting Table 8.3  Click here for additional data file
Genes (416): ACBD3, ACP3, ACTN1, ADAMTS14, ADCYAP1R1, AFF1, AIM2, AK2, ALDH1L1, ALDH5A1, ALG1, ALPL, AMD1, ANKRA2, ARF3, ARHGEF40, ARID4A, ARL5B, ARMCX2, ASAH1, ASCL2, ATF7, ATIC, ATP1B2, ATP6V0B, ATP6V0D1, ATP9B, AURKA, B3GNT3, BAZ2B, BCAR1, BCAS2, BHLHE40, BID, BIRC3, BMPR1B, BRCA2, C3orf52, CACUL1, CALM2, CALR, CALU, CCL2, CCR5, CCT7, CD276, CD5, CD68, CD8B, CD9, CDC45, CDKAL1, CDKN2D, CDT1, CEACAM6, CEBPG, CEP350, CES1, CFHR3, CFL2, CHFR, CKS2, CLEC2B, CLN8, CMSS1, CNIH1, CNPY3, COL10A1, COXFA4, CREBBP, CRISP2, CRKL, CRYBA4, CSNK2A2, CSPG4, CSTB, CTDP1, CTNNA1, CTSC, CXCR4, CXorf38, CYB561, CYP1A1, CYP1B1, CYP7B1, CYSTM1, DAD1, DAPK2, DDT, DDX60, DENND11, DEPDC5, DGKD, DIO1, DLGAP4, DMRTA1, DNAAF1, DNAJA3, DNALI1, DNM2, DPY19L4, DRAP1, DSCC1, DSG2, EFHD1, EGR2, EHD4, EIF1AX, ELOVL5, ENPEP, EPRS1, EREG, ESPN, EZH2, EZR, FABP4, FAM167B, FANCF, FARS2, FGF18, FKBP14, FNTA, FNTB, FTL, FXYD5, G6PC1, GABARAPL1, GABBR2, GAL3ST1, GASK1B, GCA, GINS2, GJB1, GLUL, GNG2, GNL2, GOLPH3, GPR137B, GPX1, GRWD1, GSTP1, H2BC12L, HARS2, HAS2, HAT1, HDGF, HHIPL1, HJURP, HK1, HMCES, HMGA2, HMOX1, HNRNPC, HNRNPLL, HOXA1, HPSE, HSD17B1, HSPB1, HSPBP1, HTR7, ICOSLG, ID2, ID3, IDH3A, IFI16, IFI35, IGF2R, IGHMBP2, IL1R1, IL21R, IL38, INHBE, INPPL1, INSIG1, INSL3, INTS2, IQCE, IQGAP1, IRGM, IRGQ, ISOC1, ITGA6, ITGB1, ITGB2, ITK, IVNS1ABP, JAG2, JMJD6, KAT2B, KAT5, KATNB1, KCNA3, KDELR3, KDM5D, KHK, KIF14, KLF11, KLHDC8B, KNL1, KPNA1, KRCC1, KRT10, KYAT1, LGALS8, LHFPL6, LIMCH1, LITAF, LNPEP, LONRF3, LRAT, LRCH4, MAN1C1, MBTD1, MED13L, MED17, MIS18BP1, MKKS, MKNK2, MLLT3, MRPS27, MRRF, MT1B, MT4, MTCH1, MUC2, MUC4, MYO15B, NAPA, NAPB, NAV2, NDUFAB1, NEURL1B, NINL, NIPBL, NMT2, NOXO1, NPLOC4, NR1I2, NRN1, NTN3, NTRK2, NUB1, NUP133, ODC1, OGFOD2, OR52N4, OR5T3, OR9Q1, OVOL2, P2RY1, PAPOLA, PAPSS2, PCDHGA3, PCGF5, PDLIM3, PDSS2, PEX19, PGBD1, PHF2, PHF6, PLA1A, PLAGL1, PLK2, PNOC, POC1B, POLH, PPIL6, PPTC7, PPWD1, PQBP1, PRDM4, PRDM5, PRIM2, PRKDC, PRKX, PRNP, PROS1, PRPS2, PSD, PSMB9, PSMD11, PTBP1, PTGR1, PTPN2, PTPN22, PTPRK, QKI, RAB22A, RAB3B, RAF1, RAP1GDS1, RASEF, RASGRP3, RBBP6, RBSN, RFX7, RGS12, RGS8, RNASE1, RPL27, RPS20, RPS24, RPS4X, RPS6KA3, RRM1, RRP1, S100A12, S100A5, S100P, SAMD9, SAMSN1, SAP30, SAPCD1, SBSPON, SCHIP1, SDHD, SEC11A, SELENBP1, SELENOP, SEMA5A, SEMA6C, SENP1, SERPINA6, SERPINB1, SGCE, SH2D5, SINHCAF, SIX2, SKI, SLC11A1, SLC12A4, SLC17A7, SLC1A2, SLC1A5, SLC22A15, SLC22A5, SLC24A3, SLC29A2, SLC29A3, SLC2A1, SLC35A2, SMARCA1, SNAI2, SNX27, SNX3, SOCS2, SOX6, SOX9, SP3, SPAG6, SPOP, SPSB4, SPTAN1, SRSF2, ST14, ST6GALNAC4, ST8SIA1, STARD10, STAT1, STX12, STYK1, SULF2, SULT1A1, SYTL5, TALDO1, TARBP1, TBC1D31, TCF4, TCIRG1, TEAD2, TEAD4, TEX19, TFRC, TGFBR2, THAP6, THRAP3, TIA1, TIAM1, TIMM8B, TIMP3, TJP3, TLE1, TM7SF2, TMEM101, TMEM140, TMEM205, TNFAIP3, TNFSF10, TNFSF9, TOMM40, TOX, TRAF1, TRIM45, TSPAN8, TUBG1, TYROBP, UBALD1, UBE2G2, UBE2Z, UNC119, UROS, VDAC2, VLDLR, WASL, WDR45, WFDC2, WFS1, WNT8B, YWHAG, ZC3HAV1, ZMYM3, ZNF140, ZNF141, ZNF148, ZNF200, ZP3

Column: ADVS-8-2101458-s013.xlsx-S_Table_8_3_GSE21032-Unnamed_202
Caption: Supporting Table 8.3  Click here for additional data file
Genes (405): ABCC4, ACAT1, ACOX1, ACSL6, ACYP2, ADAMTS1, AFAP1L1, AGRN, ALDOC, ALYREF, ANGPT1, ANGPTL5, APBB2, APIP, APOC1, AQP1, ARHGAP35, ATMIN, ATP1B3, ATP2A3, ATRIP, BACH1, BCL11A, BCL6, BIRC3, C20orf203, CALM3, CBFB, CBLN4, CBR3, CCAR1, CCDC85B, CD151, CD247, CD55, CDC20, CDK5RAP2, CDON, CDS2, CEACAM6, CEBPA, CEBPB, CELF4, CENPA, CEP135, CEP15, CEP76, CETN3, CFAP90, CHD7, CITED2, CKMT1A, CLDN7, CLDN9, CLEC3B, CLXN, CNTN1, CNTNAP2, COBL, COL13A1, COL1A2, COL4A1, COL4A6, COTL1, COXFA4, CPEB4, CPQ, CRLF3, CTNNB1, CTSZ, CX3CR1, CXCL10, CXCL6, DAPK2, DBF4, DEPTOR, DKK1, DNAJA4, DNAJB5, DNAJC15, DNM3, DOK3, DONSON, DUSP1, DUSP6, EDC3, EEF1AKMT3, EFHD1, EIF3A, EIF4E2, EIF4EBP1, EIF4G2, EIF5, ELF3, ELF4, ELL2, EML2, ENPP2, EPB41L4B, ESCO2, ESYT1, FAM199X, FANCC, FANCD2, FASTK, FBXO31, FBXW11, FDFT1, FEN1, FETUB, FIG4, FKBP4, FMNL2, FMOD, FOXA2, FPR1, FRYL, FSIP1, FURIN, GALNT15, GAS1, GJD2, GNA11, GOLGA7, GOLM1, GPC3, GPR135, GRIK2, GSTO1, GTSE1, HCCS, HDAC7, HDGF, HECTD2, HELZ, HERC4, HM13, HMG20B, HMGCS2, HNRNPAB, HOXA9, HS3ST1, HSPA1B, HSPH1, HTR1B, IDH1, IDS, IFI44, IFIT2, IFNA10, IGFBP7, IL18, IL36RN, ING3, INPP1, IPO11, IRF2BP2, ISOC1, ITCH, ITGB2, ITPR2, KAT6A, KCNJ4, KCNMA1, KCTD12, KIF11, KISS1, KLF11, KLHL23, KPNA6, KRT8, KYNU, LDLRAD4, LEPROT, LGALS3, LGALS8, LHX8, LMX1A, LPP, LRRC59, LTB4R, LTBR, MAGED2, MAN2A1, MAP2, MAP2K4, MAP3K13, MAP3K8, MARCKS, MBD2, MBNL1, MCFD2, MCOLN2, ME2, MECP2, MED4, METTL9, MITF, MLH1, MMP13, MRPL32, MRPL46, MRPL57, MRPS26, MRTFB, MT1A, MTCH2, MTF2, MTHFD1, MTRF1, MTX1, MUC4, MUS81, MYO10, NAAA, NCOA1, NDE1, NDRG1, NEBL, NET1, NFIB, NPFF, NR2F6, NR5A2, NRIP1, NSL1, NSMCE1, NT5E, NTPCR, NUDT1, NUP42, OAS1, OAZ1, OBI1, OLA1, OPRM1, OR2A2, OR52N5, OR8U3, ORAI2, ORC3, P2RY13, PARL, PCLAF, PCP2, PDK4, PDPK1, PEAR1, PGAP3, PHB1, PHKA1, PHLDA2, PI4K2A, PIK3R3, PINK1, PKD2, PKP4, PLA2G7, PLAAT3, PLK2, PLN, PLPP2, PML, POLE2, POMT1, POU2F1, POU2F2, PPP5C, PRAME, PRKAA2, PRKACA, PRPF38B, PRR16, PRRT1, PSMB1, PSMD12, PTGES3, PTPN21, PTX3, PURB, PYGO2, RAB8B, RAB9A, RABL3, RANBP2, RARB, RASAL3, RASSF2, RBM14, RBM22, RBM33, RCBTB2, RDH11, RDX, RGCC, RGP1, RGS13, RGS6, RILP, RIMOC1, RIMS2, RND3, RPL12, RPL36AL, RPS15A, RPS25, RPS4X, RPS4Y1, RRM2, RUFY3, RUVBL1, S100A12, SAA4, SAP30, SAP30BP, SCGB2A1, SEC22C, SEH1L, SERPINA7, SERPINB10, SERPINB5, SETDB2, SGK1, SH3KBP1, SH3YL1, SIRT3, SKIL, SLAMF8, SLC16A10, SLC17A4, SLC27A3, SLC30A1, SLC30A7, SLC43A3, SLC5A12, SMAD7, SMARCA1, SMARCE1, SMTN, SPPL2A, SPTB, SPTLC2, SREBF1, SSR3, SSTR1, STRADB, STRBP, STRN3, SYPL1, SYT1, TARDBP, TBX3, TCF7, TCIRG1, TFRC, TGFB2, TGFBI, TIE1, TIMM44, TIMP2, TKT, TMC6, TMEM97, TMPO, TNFAIP3, TNFAIP6, TP53INP1, TPRG1, TRAF5, TRUB2, TSPAN7, TTC23, TTLL1, TUBB4B, TUBB6, TXNRD2, U2AF2, UBB, UBE2D3, UBE2H, UBE2K, UBE2L6, URB1, USP14, VAMP2, VCAN, VCX2, VGF, WARS1, WDR77, WEE1, WNK1, XBP1, XRCC3, YJU2, ZC3H12A, ZFP36L1, ZFR2, ZFYVE26, ZNF318, ZNF599, ZNF639, ZNF646, ZWINT, ZYX
